Paper: PMC13595080
Source: Rummagene, which extracts columns of genes from supplementary tables. Genes are given as human symbols even where the study used another organism, and not in the table's order.

Column: mmc1.pdf-31-HBB_Target; mmc2.pdf-56-HBB_Target
Genes (7): CBLIF, ERBB3, FLT1, KDR, MERTK, TXK, YES1
